Paper: PMC3710606
Source: Rummagene, which extracts columns of genes from supplementary tables. Genes are given as human symbols even where the study used another organism, and not in the table's order.

Column: NP2013-605079.nxml--Gene_symbol
Caption: well as genes involved in processes of synaptic plasticity, neuronal differentiation, and outgrowth (see **Table 1**)  RT-PCR analysisKCNQ3MMP9VGATDLX1EGR2EGR4mGluR1HDAC3KCNV1NFKB1CLCN3NR1NR2ANR2BGABRA1GABRA4ReelinMMP2MBP
Genes (16): KCNQ3 MBP MMP2 HDAC3 GABRA1 EGR2 DLX1 CLCN3 GRIN2B EGR4 SLC32A1 MMP9 NFKB1 GRIN2A KCNV1 GABRA4
